Paper: PMC10357483
Source: Rummagene, which extracts columns of genes from supplementary tables. Genes are given as human symbols even where the study used another organism, and not in the table's order.

Column: IMM-166-104-s002.xlsx-Sheet1-Supplementary_Table_S3
Caption: from all donors upregulated cell surface expression of CD69 in response to reovirus (Figure **S3**)  Table S3  Click here for additional data file
Genes (1452): ABCA2, ABCA5, ABCB1, ABCC5, ABCD1, ABCD3, ABCG1, ABLIM1, ABTB3, ACAD11, ACADSB, ACKR3, ACP2, ACSL4, ACTA2, ACVR2A, ACYP2, ADAM17, ADAM22, ADAMTS1, ADAMTS10, ADAR, ADARB1, ADAT2, ADGRE2, ADGRG3, ADGRG5, ADHFE1, ADPGK, ADRB2, AFF1, AGAP1, AGAP4, AGK, AGL, AGO2, AGTPBP1, AHNAK, AHR, AHSA1, AIDA, AK2, AK5, AKAP5, AKT3, AKTIP, ALDH3A2, ALDH5A1, ALKAL2, ALOX5AP, ALPK1, AMBRA1, AMER1, AMY1B, AMY2A, AMZ2, ANKAR, ANKFY1, ANKH, ANKIB1, ANKRD13D, ANKRD44, ANXA1, ANXA11, ANXA2R, ANXA4, ANXA5, AP1G2, APBA2, APLF, APOBEC3A, APOBEC3B, APOL1, APOL2, APOL3, APOL6, APPL1, APPL2, ARAP2, ARAP3, ARB2A, ARFIP1, ARHGAP10, ARHGAP11A, ARHGAP11B, ARHGAP12, ARHGAP17, ARHGAP26, ARHGAP35, ARHGDIB, ARHGEF3, ARHGEF9, ARID5B, ARK2N, ARL17A, ARL5B, ARMCX6, ARRB1, ARRB2, ARRDC3, ARSB, ARSD, ARSG, ASPM, ASXL2, ATAD2, ATAD5, ATM, ATP13A3, ATP2B4, ATP6V1B2, ATP6V1E2, ATP8A1, ATP8B2, ATP9A, ATPSCKMT, ATRN, ATRX, ATXN7L1, ATXN7L3, AZI2, B4GALT5, B4GALT6, BAG1, BAK1, BARD1, BAZ1A, BAZ2A, BBS2, BBS9, BCAS3, BCL2L14, BICRAL, BIN2, BIVM, BLZF1, BNC2, BNIP3, BPGM, BPTF, BRAF, BRCA2, BRD2, BRD7, BRIP1, BST2, BTN3A1, BTN3A3, BUB1, C11orf21, C12orf75, C19orf38, C1GALT1, C1orf162, C1orf21, C21orf91, C22orf39, C4orf33, C5, C6orf62, CA5B, CACNA2D2, CALCOCO2, CALM3, CALR, CAMK2D, CAPN3, CAPRIN2, CARD16, CARD6, CARS1, CASK, CASP1, CASP10, CASP4, CASP7, CASS4, CAST, CASTOR2, CAT, CBLN3, CBR4, CBX7, CCDC146, CCDC7, CCDC9, CCM2, CCNA2, CCNE2, CCNK, CCR1, CD164, CD244, CD274, CD2AP, CD38, CD3E, CD48, CD52, CD55, CD58, CD69, CD7, CD74, CDC42EP3, CDC45, CDC7, CDCA2, CDHR3, CDK1, CDK12, CDK13, CDK2, CDNF, CDS2, CEBPD, CENPE, CENPF, CENPN, CENPU, CEP126, CEP295, CEP78, CEP85L, CERK, CFAP44, CFLAR, CHAF1A, CHD3, CHD9, CHMP5, CHORDC1, CHPT1, CHRNE, CHST12, CHSY1, CIITA, CIMAP1B, CIMAP2, CIT, CKAP2L, CKS1B, CKS2, CLDND1, CLDND2, CLSPN, CMAS, CMC2, CMKLR1, CMPK2, CMTR1, CNDP2, CNP, CNTLN, COLGALT2, COLQ, COTL1, COX11, COX5A, CPEB2, CPEB3, CPNE3, CPSF6, CPT1A, CRBN, CREB1, CREBRF, CREM, CRIM1, CRPPA, CSF1, CSRP1, CTBS, CTNNA1, CTPS1, CTR9, CTSS, CUBN, CUL4A, CUX1, CXCR1, CXXC4, CXXC5, CYBRD1, CYCS, CYFIP2, CYLD, CYP51A1, CYRIA, CYTH3, CYTH4, DAB2, DAPK2, DAPP1, DBF4B, DBP, DCAF11, DCAF17, DCBLD1, DCP1A, DCPS, DDB2, DDIAS, DDIT3, DDX6, DDX60, DDX60L, DENND11, DENND4C, DENND5A, DGKD, DGKK, DGLUCY, DHCR24, DHRS3, DHX58, DIAPH1, DIAPH3, DIP2A, DIPK1A, DLEC1, DLL1, DNAH1, DNAJA1, DNAJB11, DNAJB12, DNASE1, DNASE2, DNMT1, DOCK3, DOCK9, DOK2, DOP1A, DPEP2, DPH5, DRAP1, DRC2, DSTN, DTL, DTX3L, DUSP10, DUSP16, DUSP28, DUSP4, DUSP5, DXO, DYNC2I1, DYNLT1, E2F5, E2F7, EAF1, ECE1, ECPAS, ECT2, EEF2K, EFEMP2, EHD4, EIF1AY, EIF2AK2, EIF3F, EIF3L, EIF4A1, EIF4B, EIF4G1, EIF4G3, ELAPOR2, ELF1, ELP1, EMC2, ENDOD1, ENOSF1, ENTPD1, EPB41L2, EPB41L4A, EPHA4, EPM2AIP1, EPSTI1, ERAP2, ERBB2, ERLIN1, ERMP1, ERP27, ERP44, ESCO2, ESD, ESYT1, ESYT2, ETF1, ETNK1, ETS2, ETV6, ETV7, EVA1C, EVI2B, EXO1, EXPH5, FAM110C, FAM111B, FAM117B, FAM168B, FAM185A, FAM216A, FAM43A, FANCA, FANCI, FANCL, FAR1, FAR2, FAS, FASLG, FAT4, FBXL17, FBXL4, FBXO39, FBXO5, FBXO6, FCGBP, FCGR2A, FCGR2B, FCGR2C, FCGR3A, FCGR3B, FCMR, FCRL3, FCRL6, FECH, FEM1C, FEN1, FGR, FIBP, FKBP5, FLOT1, FLOT2, FMNL3, FMR1, FNBP1, FNDC3A, FNDC3B, FOCAD, FRAT1, FRMD3, FRMPD3, FRY, FSCN1, FXN, FYB1, FYTTD1, G3BP1, GABPB2, GADD45B, GALM, GALNT11, GALNT3, GALT, GANC, GAS7, GBP1, GBP2, GBP3, GBP4, GBP5, GBP7, GCA, GCH1, GDF11, GEN1, GGCT, GIMAP2, GIMAP6, GIMAP8, GK5, GLG1, GLIPR1, GLP1R, GMNN, GMPR, GNA12, GNB4, GNG5, GNG5B, GOLGA8A, GOLGA8J, GOLGA8M, GOLGA8O, GOLGA8Q, GOLGA8R, GOLGA8S, GOLGA8T, GOLIM4, GP1BA, GPA33, GPATCH11, GPBP1, GPD2, GPR135, GPR155, GPR171, GPR174, GPR180, GRAMD1B, GRAMD1C, GRAP, GRIPAP1, GRK6, GRN, GSAP, GSTM1, GSTM2, GSTM4, GTF3C1, GTPBP1, GTPBP2, GUCD1, GUCY1A1, GYPC, GZMB, H1-2, H2AC11, H2AC12, H2AC13, H2AC14, H2AC16, H2AC17, H2AC19, H2AC21, H2AC4, H2AC6, H2BC11, H2BC12, H2BC15, H2BC17, H2BC18, H2BC21, H2BC3, H2BC5, H2BC9, H3-3B, H3C13, H3C15, H3C2, H3C3, H3C4, H3C6, H3C7, H3C8, H4C15, H4C8, HABP4, HAPLN3, HAVCR2, HCFC1, HCST, HDDC2, HDGFL3, HDX, HEATR5B, HEATR9, HELB, HELLS, HELZ2, HEMK2, HERC1, HERC2, HERC5, HERC6, HFE, HIF1A, HIP1, HIPK2, HIVEP1, HLA-B, HLA-DOB, HLA-DPA1, HLA-DRB1, HLA-DRB4, HLA-G, HM13, HMGB2, HMGCS1, HMGN1, HMGN2, HMMR, HNRNPF, HNRNPLL, HOMER1, HOOK3, HOPX, HPGD, HS3ST3B1, HSD17B11, HSH2D, HSP90AA1, HSPA1A, HSPA1B, HSPA8, HSPH1, HVCN1, HYCC1, IARS2, IDH2, IDS, IFFO2, IFI16, IFI27, IFI30, IFI35, IFI44, IFI44L, IFI6, IFIH1, IFIT1, IFIT1B, IFIT2, IFIT3, IFIT5, IFITM1, IFITM2, IFITM3, IFT172, IGF1R, IGIP, IKZF1, IL12RB2, IL15, IL15RA, IL16, IL18RAP, IL21R, IL3RA, IL6ST, INO80D, INSL6, INTS7, IPCEF1, IPO4, IQGAP1, IRF1, IRF2, IRF4, IRF5, IRF7, IRF9, IRS2, ISG15, ISG20, ITCH, ITGA1, ITGAM, ITGAX, ITGB1, ITGB2, ITM2A, ITPKB, ITPR1, JADE2, JAK2, JAK3, JAKMIP2, JAML, JARID2, JHY, JMJD1C, JMJD7, JUND, KARS1, KAT6B, KCNA3, KCNAB2, KDM6A, KEAP1, KHNYN, KIAA0040, KIAA0586, KIAA0825, KIF11, KIF14, KIF15, KIF18A, KIFC3, KIR2DL4, KIT, KLF12, KLF7, KLF8, KLHDC1, KLHDC2, KLHDC4, KLHDC7B, KLHL22, KLHL36, KLRB1, KLRG1, KNL1, KNTC1, KPNA2, KPNB1, L3HYPDH, LAIR1, LAIR2, LAMP3, LAP3, LAPTM5, LARP1B, LARP4, LASP1NB, LAX1, LAYN, LBR, LCE2B, LCK, LCOR, LDLR, LDLRAP1, LGALS8, LGALS9, LGALS9C, LGR6, LIF, LINS1, LIX1L, LMBR1, LMNB1, LMO4, LONRF1, LONRF3, LPCAT1, LPGAT1, LPIN2, LRCH3, LRFN1, LRP12, LRRC8C, LRRCC1, LTA4H, LY6E, LY9, LYRM7, LYSMD2, LYST, MACF1, MAGED2, MAML2, MAN1A2, MANBA, MANEA, MAP2K6, MAP3K4, MAP4, MAPK1, MAPK13, MAPK14, MAST3, MASTL, MATK, MBNL2, MBNL3, MBOAT1, MCL1, MCM10, MCM4, MCM6, MCTP2, MCUB, MDM2, MDN1, ME2, MED8, MEF2A, MELK, MEMO1, METRNL, METTL25, MFNG, MIA3, MICA, MICB, MID1IP1, MIMS2, MKI67, MKRN1, MLKL, MOB3C, MORC3, MOV10, MPP7, MPRIP, MRPL49, MSMO1, MT1A, MT1B, MT1E, MT1F, MT1G, MT1H, MT1HL1, MT1M, MT1X, MT2A, MTF1, MTHFD1, MTHFD2, MTR, MTRF1L, MVP, MX1, MX2, MXD1, MXD4, MXRA7, MYBL2, MYD88, MYH9, MYL12A, MYO1F, MYO9A, MYOM1, N4BP1, NAA25, NAAA, NAIP, NAMPT, NAP1L2, NAPA, NAPB, NASP, NBEAL2, NBN, NBPF9, NCAM1, NCAPG, NCOA2, NCOA3, NCR3, NCSTN, NDC80, NDRG3, NDUFA9, NECAP1, NECTIN3, NEK2, NEMP1, NEO1, NET1, NEXN, NF1, NFATC3, NFE2L1, NFE2L2, NFE2L3, NFIA, NFIL3, NFKBIE, NFKBIZ, NIPAL2, NIPSNAP3A, NLRC3, NLRC5, NLRP1, NMI, NMUR1, NOD1, NPRL2, NR1H2, NR4A2, NR4A3, NRBF2, NT5C3A, NT5DC1, NUB1, NUCB1, NUCB2, NUDCD1, NUDT3, NUP205, NUSAP1, OAS1, OAS2, OAS3, OASL, ODF2L, OGFR, OGFRL1, OMA1, OR52N4, OR56B1, OSBPL7, OSBPL8, OTOF, OTUD4, OXNAD1, P2RX7, P2RY8, PABIR3, PABPC1, PACS1, PAFAH2, PAM, PANX1, PARG, PARP10, PARP11, PARP12, PARP14, PARP15, PARP3, PARP4, PARP9, PATL2, PCCA, PCDHGA10, PCED1A, PCGF5, PCID2, PCLAF, PCMTD2, PCNA, PCYOX1, PDE7B, PDGFD, PDGFRB, PDIA3, PDK3, PDZD4, PEA15, PECAM1, PER3, PFKP, PGAP1, PGPEP1, PHACTR4, PHF10, PHF11, PHLDB2, PI4K2B, PIAS2, PIGL, PIK3AP1, PIK3CG, PIK3IP1, PIM2, PIP4K2A, PITPNC1, PLAA, PLAAT4, PLAGL2, PLCB2, PLCG2, PLEC, PLEKHA1, PLEKHA2, PLEKHA8, PLEKHG3, PLEKHM3, PLOD1, PLSCR1, PLXDC1, PLXND1, PMAIP1, PML, PNMA1, PNPT1, PNRC1, POGLUT3, POLD3, POLK, POLQ, POLR1E, POLR2A, POLR2B, POMP, POU2F2, PPIG, PPM1K, PPM1L, PPM1M, PPP1CC, PPP2R2A, PPP2R2B, PPWD1, PRAG1, PRDX2, PRDX4, PREX1, PRF1, PRIM2, PRKACB, PRKCA, PRKCB, PRKCE, PRKD2, PRKD3, PRKDC, PRMT2, PRMT2IP, PRMT5, PROX2, PRPF8, PRPS2, PRR5L, PRRG4, PSEN2, PSMA2, PSMA3, PSMA4, PSMA5, PSMA6, PSMB8, PSMB9, PSMC1, PSMD14, PSMD8, PSME1, PSME2, PTCH1, PTGDR, PTK2, PTP4A1, PTPRCAP, PTPRJ, PTTG2, PURB, PUS10, PXN, PYROXD2, QKI, QSER1, RAB27B, RAB31, RAB37, RAB3GAP1, RAB3IP, RAB8A, RACGAP1, RAD51AP1, RAD9A, RALB, RALGPS2, RAP1GAP2, RAPGEF6, RASA3, RASGEF1B, RASGRF2, RASGRP2, RASGRP3, RASSF1, RBBP8, RBCK1, RBL2, RBM43, RBM7, RBPJ, RCBTB2, RCN2, REEP3, RFLNB, RFTN1, RFX5, RGS1, RGS2, RGS9, RHEB, RHOBTB2, RHOF, RHOQ, RIGI, RIPK1, RIPK2, RIPK3, RMDN3, RNF114, RNF115, RNF125, RNF130, RNF138, RNF19B, RNF213, RNF217, RNF24, RNPC3, RNPEPL1, RP2, RPAP3, RPL13, RPL13A, RPL17, RPL21, RPL27, RPL3, RPL4, RPL5, RPL6, RPL7, RPL9, RPS23, RPS3, RPS3A, RPS4Y1, RPS6KC1, RSAD2, RTF1, RTP4, RUBCN, RUFY4, RUMY1, RUMY2, RUMY4, S100A11, S100A4, S100PBP, S1PR1, SALL4, SAMD9, SAMD9L, SAMSN1, SAT1, SBNO1, SCAI, SCARB2, SCML4, SCO2, SCP2, SEC24C, SEC24D, SEC63, SELENOI, SEMA4C, SERGEF, SERPINB8, SESN3, SETD3, SETX, SFT2D3, SGO1, SGSH, SGSM1, SH2D2A, SH2D3C, SH3BP5, SH3YL1, SHCBP1, SHFL, SHISA5, SHISAL2A, SIGIRR, SIGLEC7, SIGLEC9, SIPA1L1, SKA2, SKA3, SKAP1, SLA2, SLAMF7, SLC12A6, SLC14A1, SLC15A3, SLC16A6, SLC16A7, SLC20A1, SLC22A15, SLC23A2, SLC25A24, SLC25A28, SLC25A53, SLC26A11, SLC27A2, SLC30A1, SLC35A4, SLC37A1, SLC38A5, SLC39A7, SLC3A2, SLC43A1, SLC46A3, SLC49A4, SLC4A4, SLC4A7, SLCO4C1, SLF1, SLFN12, SLFN12L, SMAD9, SMAGP, SMCHD1, SMG5, SMG7, SMKR1, SNRK, SNRPA, SNRPN, SNTB1, SNTB2, SNX6, SOCS1, SOCS2, SORL1, SOS1, SP100, SP110, SP140, SP140L, SPATS2L, SPG11, SPIN1, SPOCK2, SPPL2A, SPTBN1, SPTLC2, SQOR, SREBF2, SRGAP2, SRGAP2B, ST3GAL4, ST8SIA6, STAP1, STARD4, STAT1, STAT2, STAT3, STAT5A, STAT6, STING1, STIP1, STK3, STK39, STMN1, STRN, STS, STX11, STX17, STXBP5, SULT1B1, SUN2, SUSD1, SUSD6, SVIL, SYK, SYNE1, SYNGR2, SYTL1, SYTL3, SZRD1, TAF5, TANC2, TAP1, TAP2, TARS1, TARS3, TAS2R3, TASL, TBC1D1, TBC1D10C, TBC1D14, TBC1D19, TBC1D30, TBC1D31, TBC1D4, TBC1D5, TBCD, TBK1, TBXAS1, TC2N, TCF19, TCIRG1, TDRD7, TENT4A, TENT4B, TENT5A, TEP1, TES, TET1, TFDP2, TFE3, TFRC, TGFB1, TGFBR1, THBS1, THEM4, THEMIS2, THRA, TIA1, TICRR, TIMELESS, TIMP1, TIPARP, TK1, TKTL1, TLE1, TLR3, TLR6, TMC6, TMC8, TMEM106A, TMEM107, TMEM116, TMEM117, TMEM123, TMEM126B, TMEM140, TMEM170A, TMEM181, TMEM204, TMEM222, TMEM268, TMEM39A, TMEM62, TMEM71, TMSB10, TMT1A, TMX1, TMX4, TNFAIP3, TNFRSF10B, TNFSF10, TNFSF13B, TNFSF4, TNK2, TNRC6C, TOMM34, TOMM7, TOP1, TOP2A, TOP2B, TPCN1, TPST2, TPX2, TRAF2, TRAF3IP3, TRAFD1, TRAK2, TRANK1, TRDMT1, TRERF1, TRIB2, TRIM14, TRIM21, TRIM22, TRIM25, TRIM26, TRIM34, TRIM38, TRIM5, TRIM56, TRIM69, TRIO, TRMT61B, TSHZ1, TSLIG3A, TSPAN2, TSPAN32, TSPOAP1, TTC13, TTC3, TTF2, TTK, TTLL1, TUBA1C, TUBB2B, TUT7, TXNDC16, TYMP, TYMS, UBA7, UBALD2, UBE2L6, UBE3D, UBE4B, UBL3, UBQLNL, UBR2, UCP2, UGGT1, ULK2, UNC93B1, UNK, UPF1, USF1, USP15, USP18, USP25, USP28, USP34, USP37, USP42, USPL1, UTS2, UVRAG, UXS1, VAMP1, VAV3, VCPIP1, VPS13D, VPS16, VPS26B, VPS54, VRK1, VRK2, VTA1, VWA8, WARS1, WBP1, WDFY1, WDFY2, WDR37, WHRN, WIPF1, XAF1, XKR6, XPNPEP1, XPO1, XPO6, XRCC2, XRN1, XYLT1, YEATS2, YES1, YPEL2, YY1, ZBED11, ZBED4, ZBED5, ZBP1, ZBTB43, ZC3H6, ZC3HAV1, ZC3HAV1L, ZCCHC10, ZCCHC14, ZCCHC2, ZDHHC20, ZEB1, ZFYVE26, ZFYVE28, ZMAT3, ZNF107, ZNF175, ZNF248, ZNF267, ZNF276, ZNF318, ZNF43, ZNF594, ZNF595, ZNF600, ZNF683, ZNF718, ZNF827, ZNF831, ZNFX1, ZNG1A, ZNRF2, ZWILCH, ZYG11B
